Paper: PMC12256974
Source: Rummagene, which extracts columns of genes from supplementary tables. Genes are given as human symbols even where the study used another organism, and not in the table's order.

Column: JNC-169-0.nxml-TABLE_2-Name
Genes (9): HIF1A EGFR BRCA1 MRPL13 MRPS7 KRAS TP53 RPLP0 NDUFAB1

Column: JNC-169-0.nxml-TABLE_2-Name_1
Genes (9): HIF1A NDUFAB1 BRCA1 KRAS COPS5 EGFR PRKACB PPARG TP53

Column: JNC-169-0.nxml-TABLE_2-Name_2
Genes (9): KRAS EGFR MRPL13 HIF1A TP53 RPLP0 PSMC3 PRKACB BRCA1

Column: JNC-169-0-s003.xlsx-Worksheet-Ensembl_ID
Genes (727): MST1 ADAMTS10 DHDDS HSPB3 YWHAQ DOCK3 ZNF24 MSRB2 NARS1 AARS1 KCNQ3 ZDHHC19 TTC21A RGS4 CAP2 KCTD13 MORC2 NOP10 PPT1 PPP2R1A ZSCAN26 CUL2 ARL6 RMDN3 PAK1 CSTF2T OTUD7B ACTR10 MCCC2 SLC38A12 GHITM PPP1R3D ATP6V0C NDUFAB1 TRIM33 GOT1 SRP68 MNAT1 COL1A1 MRPS35 DPH3 ITGA5 AP2S1 RTN4IP1 ANKRD13A FBXL2 MDH1 CHRM1 UBE2N UQCRC1 GSTO1 LCMT1 PCMT1 ZNF18 SNRPD2 EIF3I PPEF1 UNC5B FEZ1 YWHAZ ZNF580 FARSA RAB40C CSPG4 PSMA3 STXBP1 RCAN1 IMMP1L FEM1A POU3F2 SNRK COPS5 TMEM9B OXCT1 HNRNPA0 PAXBP1 EEF2 GOT1L1 CAPN7 PDIA6 LENG8 AMPH PATL1 ARMC9 ANAPC10 CDK7 RNF40 CYFIP1 PPIE MRPL13 SPSB2 RNF146 SDF4 KAT2B MYH8 ARHGAP17 PRC1 TRMT13 UBE4B NUDCD1 AQP11 ZNF215 WASF1 ELAVL4 DCLK1 ZFAND6 TUSC3 TRMT10C ARAP1 PSME3 LHX3 SYAP1 DGAT2 FAM161B PTPRF NOLC1 RTN3 ATN1 LAMA4 AP2M1 AP1M1 KPNA3 CHD3 TRAF1 CDC5L BOLA3 NUDT2 ACTR3B LRP12 FAHD1 KCNS2 GOLT1A MAP4K1 ZNF775 PIM3 PGM3 RUNDC1 TEKT3 PCSK1 MAP1LC3B DIMT1 MTMR6 PLCB3 SUN1 TYRP1 CDC37 ABHD15 MRPS12 PI4KA SRF HMGCR HIF1A ISCA2 NUDT21 SURF1 KCNF1 ISCA1 COL5A3 MRPS14 COX5A GRK6 PPP2R3C MCU PELI1 POLR3C CAPN1 CD81 ZNF681 LEF1 RYBP MDH2 PPARG KIFC3 CSRNP2 BAIAP3 ZSCAN29 POLR3B ZNF304 WBP11 TUBG1 SKP1 PCSK7 LMF2 IDH3B DEF8 XRCC6 TAF15 NRXN3 FOXO3 C2CD2L ACLY ZNF793 SNRPA1 ABI2 MRPL9 COQ3 BLOC1S2 EDEM1 OLA1 ZNF83 RFX4 UBE2I STK32C ATP6V1A SNRPB SLC27A4 GABARAPL1 PTPRB INPP4A SLC25A28 SGCD CRB2 YKT6 MED6 PDGFA ATOH7 IRAK4 SRRM1 TMX4 EPB41L3 ATP5PB ARVCF CHID1 GNG3 MPHOSPH8 ARHGEF10L CNIH3 TRIM21 FKBP1B DHPS NDRG3 ABCC12 N4BP2L1 NDUFA8 EZH1 ACAD10 RAD51C ADAR SLC35B1 RTN2 CNIH4 CYP4X1 ACOT8 MKX STAR TNFAIP2 SOX4 CABP1 SPA17 VDAC2 SERPINA3 ATP10B PSMB10 CSTF1 TIMM8B CEP97 CDC14A COPG1 GSKIP SLC39A10 KIF1A EGFR CAMK1G ZNF225 DGKH SNX31 NDUFS2 ARHGEF3 TCTN3 TMEM50A STOML2 CYRIA NEGR1 CHAC2 DNAJC5 UPRT FNBP1L NEFH ZMYND8 RPL31 ZNF254 VAMP7 PSMA1 LAMB1 MRPL17 KDM4C SH3GLB1 SSNA1 KARS1 PAAF1 SLITRK3 EIF3H TTC19 DLG2 CASQ2 MSX1 TOMM20 GOLT1B LEMD3 PRMT5 FCHO2 CYB5B PSMC4 NHP2 DNAJB5 PDS5A TRIM59 FAXC TXNDC12 PPIH FIG4 TSPYL5 DNAJA4 DDOST CCNL2 ATF2 YAF2 DYNC1LI1 EXOC8 GET3 NBEA ZNF394 NIT2 PPP2R5E SLC25A46 EMC9 QTGAL ATP5MG RAPGEF3 SMAP2 JOSD1 REXO1 FOXD1 TBR1 TMEM184B KAT7 PPFIA2 VRK1 DUS2 URI1 ANO3 GALNT11 RPS27L DOP1B ZBTB11 TSC22D4 TBC1D24 YARS1 ACTL6B PEX19 MAP2K4 RBM6 SLC25A26 POLDIP2 CNPY4 EIF3D HDAC5 SPRYD7 CLEC4G SHOC2 VARS2 NPDC1 CZIB CRB1 FH SNAPC3 STX12 SYT5 RHEBL1 COX6B1 ZNF667 PCID2 ZNF337 TSSK4 PAFAH1B1 ARHGDIA CUL4A PPP2R2D PTRH2 TRIM36 ADAM22 CERS5 ZNF529 PRSS3 PSMA5 FAIM2 PPM1F FAU TTC1 NDUFA9 EMC1 TM2D3 NKIRAS1 SLC4A2 RBFOX2 BICD2 SCCPDH CHRAC1 SACM1L MRPL22 ZNF441 DIAPH1 RBM22 MTERF4 NCOR2 ANP32E RILPL1 SIM2 MCAT METTL8 CNGA3 NDUFAF1 ANKDD1A CDK14 CDC50A UCHL3 OLFML2A ALG13 PIP4K2B USO1 PRMT9 FEM1B MATK PPP2CA POP7 ABHD10 TYW5 RNF170 MTG2 TTYH3 KCMF1 MCPH1 GSS RAD1 NCS1 GDE1 LACTB RPLP0 RRAS CRTC3 CDC42BPB FGR CAMKK2 FAHD2A FABP3 RAB39B SETD3 PSMC3 UTP25 LMO2 RPL8 SMYD3 RCOR1 RGP1 TRMT5 PPP4R2 RRP7A TJP2 HK2 MYO19 PRDM4 TNNT1 ACSS1 MCHR1 SRSF12 ENDOU DENR RIOK2 DLG3 RUNX3 CRTAP OXSM BYSL EXOC3L1 HACL1 RNF175 PRRX1 CLSTN1 HDAC9 TMUB1 PDK3 PRKACB MRPS9 ILK KCND2 CHIC1 SDR16C5 ME2 ASMTL ALDH9A1 UBE2J2 NKX2-2 HINFP DOLK ZNF41 LMLN GLOD4 SPRYD3 WDR48 ARRDC1 SRSF5 POLR2K MRPS23 ATXN3L TUBB4B DNAJC12 FHIP2B CREB3L1 FNTA ZNF584 DNAJA3 GGCT PNISR MRPL42 TOR1B BRPF3 PPP1R7 MSI2 RGL3 C1QBP CHGB TRIM17 DUS4L DMRTA2 TSPO SEC22A ARL5B STYK1 PTPMT1 MALSU1 RPL26L1 PTK2B SRD5A1 ATP5MC1 RAN ENO2 ZNF382 UBXN4 KDM2A ZNF165 SLC26A6 ATG9B AK2 IL16 SGIP1 ACAT2 RNF181 BNIP3 GPHN TAGLN3 ADSL SLC25A5 PACSIN1 SYNGR1 TBC1D9 RAB3C PPTC7 ZNF596 FGF14 GSTM1 CNNM3 CLPP B3GALNT1 NAPA RIC3 TRA2A KMT2E AGAP3 KIFAP3 STK16 MECR NTN4 GABBR2 KCTD6 IDH3G SLC1A1 IMMT PEX1 TRIM25 PRKAR1A KCNIP4 COPS6 COPA CLGN SLC30A3 AKIRIN2 SVOP STXBP6 NEUROD6 CUBN SARDH MSH2 CACTIN PRKAG1 CACNG3 ARPC1A GLRB COL4A4 MSRB3 PGRMC1 ATG12 CORO1C TBPL1 PPP5C NEUROD2 FEM1C GALE RRP1B RAB39A SLC52A3 NFYB RRAGB FRMPD4 MZF1 DNAJC6 TRPV3 NECAP1 RBM8A ATP6V1E1 AGFG2 PPP1R16A HK1 LSM1 GTF2E1 WDR82 CISD2 NDUFB5 UFC1 CDC27 WDR74 DPY19L3 SPTBN2 PPP3R1 AAMP PHYHD1 DHRS7B LMBR1 NETO1 SKIC8 SRGAP1 DSPP DDX6 NDUFA12 ZNF615 LSM7 PCDH1 PLK2 RNF128 U2AF1L4 TGS1 KRAS PDHB ATP1A1 TIMM10B KLHL20 SLC4A1AP ATRNL1 RPH3A TRIM9 ALDOA VPS41 TRPM7 TMEM41B ACTN2 PRSS16 PHACTR1 LSM3 MRPL1 RANBP6 ZNF622 APRT MRPL37 MPC2 PLCL2 DSCAM ATP10A ADCK5 PKN3 METTL4 MRPS22 ARL1 ACTN4 FHL2 MGAM PLXNA4 DNAJC10 TPK1 MAPK9 NR2F1 GOPC ZNRD2 SLC6A15 WDR46 MCF2 TNFAIP6 SLC66A2 PPFIA3 OR2F1 SLC25A12 SLC7A14 GGA1 RUNX2 LIN7A NFYC COPS2 AP3B2 ZNF138 GNPDA1 DHX38 LSM12 CIAO1 MRPS7 EPHA5 MTAP ADAMTS13 EIF4H MARCHF6 FERRY3 RAB10 ZDHHC6 CSNK1G2 PSMB4 TM2D2 DIS3L ITGA2B CHAF1B HYOU1

Column: JNC-169-0-s003.xlsx-Worksheet-HGNC_Symbol
Genes (728): SPA17 TRMT13 MAP1LC3B SUN1 POLDIP2 SLC4A2 DCLK1 NARS1 PEX19 PPIH FAHD1 LMBR1 EIF3D CLEC4G PPM1F MAPK9 CSRNP2 UBE2I CERS5 TTC19 TAGLN3 CLSTN1 IDH3G MCPH1 PDS5A RYBP EIF4H GTF2E1 POLR3B SRF AP2M1 BOLA3 SETD3 COL5A3 RNF175 NAPA CABP1 GABARAPL1 PPIE WDR82 BAIAP3 UBXN4 CD81 PPEF1 YAF2 C2CD2L LMO2 ZNF529 DEF8 MRPS7 ZNF394 KIF1A PI4KA MTG2 CDC14A ADAMTS13 KAT2B PTPRF ILK LRP12 ATF2 CYB5B LACTB ARL1 EZH1 GOT1 ATP10A MGAM DNAJC6 PAXBP1 TCTN3 MAP4K1 MATK ACAT2 RGP1 PLK2 ISCA1 METTL8 HK1 IL16 MCCC2 NECAP1 MTMR6 CRTAP TRMT10C SNRK FHIP2B ENO2 SRRM1 CUBN TMEM41B PELI1 MSRB2 ZNF382 ARPC1A UBE2N MRPL17 B3GALNT1 MARCHF6 LMLN TBC1D24 JOSD1 ZNF667 TNFAIP2 SLC26A6 FAIM2 CNIH3 ZDHHC19 GALNT11 STK16 SPRYD3 FCHO2 PKN3 GABBR2 LAMB1 MRPS35 RGS4 TTC1 KCTD13 KIFAP3 MDH2 FOXO3 TSPO WDR46 GSKIP RCOR1 CAP2 RTN4IP1 SSNA1 PRKAR1A ACSS1 PIM3 HACL1 VAMP7 GGA1 RRP7A TMUB1 SLC52A3 SLC38A12 MRPS22 EGFR GSS MCHR1 PRSS3 RTN3 DSCAM ZNF793 KLHL20 RPS27L RPL8 EPB41L3 ARHGEF3 NDUFAF1 PCSK1 TRIM36 COX6B1 CSTF1 EMC1 MALSU1 RAB10 SIM2 CAMK1G TM2D2 BYSL RCAN1 PIP4K2B RTN2 LEMD3 RAD1 NKX2-2 TXNDC12 GOLT1A RAD51C ABHD10 AQP11 PTPRB ATP6V1A NEUROD2 ARAP1 SARDH TIMM10B ANO3 CZIB RBFOX2 RANBP6 MZF1 SKP1 CNPY4 N4BP2L1 BICD2 PPP2R3C CDC27 NOLC1 PPT1 PDIA6 FHL2 STX12 STAR RNF40 TBR1 TBC1D9 YWHAQ RMDN3 EXOC3L1 ZDHHC6 HMGCR RUNX2 TYW5 STXBP6 KDM4C SHOC2 KMT2E GOLT1B AARS1 SURF1 ATN1 ARHGEF10L PSME3 FGR DENR HSPB3 FNBP1L TBCE SLC30A3 SLC25A46 IRAK4 BRPF3 NIT2 FEM1B UQCRC1 SYNGR1 DNAJB5 PPP2CA CYP4X1 SYAP1 SLC1A1 MRPL1 PPTC7 ACTR10 DHPS TEKT3 KRAS CHD3 CAPN7 ATP5PB YWHAZ ARMC9 SVOP ITGA2B CLPP MAP2K4 HNRNPA0 EXOC8 ASMTL OXCT1 PRDM4 OLA1 CAPN1 ZMYND8 ZNF83 MYO19 EIF3I CRB1 RPL26L1 RPL31 CSPG4 SH3GLB1 SKIC8 ACAD10 DGAT2 ELAVL4 ATP6V1E1 RUNDC1 DPH3 MCU FKBP1B EIF3H SNX31 COPS5 TRIM21 PGRMC1 NUDT21 ISCA2 PLCL2 BLOC1S2 KCNQ3 PCMT1 RGL3 TRA2A LENG8 ARHGAP17 PTPMT1 CHGB NCS1 ZNF24 U2AF1L4 PCDH1 ALDH9A1 ZNF584 MRPS12 MRPS9 DNAJA4 CDK14 DNAJC12 AP1M1 ATP1A1 TMEM184B PCID2 SOX4 RIC3 DSPP GDE1 CNNM3 TNFAIP6 PRKAG1 ALDOA PSMC4 CRTC3 TM2D3 SPSB2 VPS41 HDAC5 FOXD1 IMMP1L CNGA3 TMEM9B APRT AAMP KAT7 FRMPD4 ADAM22 MECR SLC27A4 ATP10B MSX1 PPP5C TYRP1 PSMB4 FBXL2 PLCB3 IDH3B ZNF441 NR2F1 SGIP1 CASQ2 SLC66A2 ATP6V0C RRAS KCMF1 GSTM1 ALG13 ZSCAN29 DUS2 SLC25A28 PCSK7 KCTD6 ACTL6B TRIM17 DNAJC10 MPC2 FAXC PEX1 GOT1L1 TRIM59 GPHN DYNC1LI1 KCNS2 UBE4B DHX38 HYOU1 RPH3A KDM2A RNF128 SACM1L KPNA3 NEUROD6 PRKACB KCNIP4 ZNF681 CDK7 DNAJA3 MKX SLC25A5 PNISR GGCT ANKRD13A PPP3R1 SLITRK3 ACOT8 DUS4L CSNK1G2 RNF170 DIS3L ANP32E ZNF165 POP7 LCMT1 ZNF215 INPP4A ANKDD1A DDOST CYRIA RBM22 VDAC2 WASF1 CIAO1 PPARG CACNG3 SRSF5 ADAR TTC21A PSMA1 SPRYD7 PPP2R2D SMAP2 NCOR2 LSM1 GLRB RILPL1 TNNT1 NDUFA12 NDUFA9 CHRAC1 UBE2J2 FGF14 PSMC3 ADSL ZNF775 PSMA5 TUBB4B MYH8 ABHD15 ABI2 RPLP0 TSPYL5 COPS6 GET3 MRPL22 LSM12 PSMA3 ACTN2 RFX4 ACTR3B PPP2R5E ZNF580 NFYC DNAJC5 TOMM20 CACTIN PAFAH1B1 BNIP3 GRK6 PRMT5 GALE SRGAP1 CDC37 RHEBL1 C1QBP ZNF622 DOCK3 CEP97 CUL4A ZNF18 VRK1 DPY19L3 TTYH3 FARSA CLGN CHAF1B ATXN3L CHRM1 ATRNL1 TMEM50A AGAP3 SDR16C5 ATG12 PPFIA3 NHP2 SRSF12 TIMM8B RAB3C FIG4 CHID1 ME2 NKIRAS1 DOP1B ATP5MG DIAPH1 COPS2 CRB2 PHACTR1 POU3F2 PRRX1 GOPC PTRH2 POLR3C RAB39A RNF181 ATG9B DLG2 PPP1R3D TRIM33 DLG3 QTGAL CAMKK2 RAN ARL5B ZNF225 LAMA4 TRAF1 TPK1 RBM8A USO1 HK2 RAB40C FAM161B SGCD AP3B2 RIOK2 REXO1 FAU TAF15 GNG3 COQ3 CUL2 TUSC3 PLXNA4 PAAF1 NTN4 SLC25A12 PDK3 TMX4 MRPS23 PRMT9 LSM7 WBP11 CORO1C RBM6 TSSK4 LSM3 GNPDA1 TRIM25 SLC7A14 SRD5A1 DHRS7B NDUFS2 FEM1A NDUFB5 ZNF138 SRP68 RNF146 DHDDS NFYB STYK1 PACSIN1 NBEA HIF1A SNAPC3 TRIM9 NDUFAB1 RRAGB PRSS16 COL4A4 CYFIP1 RAB39B EEF2 MSI2 TJP2 UTP25 DMRTA2 KARS1 METTL4 ZNF596 DGKH YKT6 NDUFA8 MST1 LEF1 EDEM1 CDC5L MTERF4 CDC42BPB AKIRIN2 WDR48 CHAC2 MRPL9 OR2F1 KCND2 SNRPA1 ZFAND6 SEC22A RUNX3 NRXN3 SLC39A10 PPP1R16A HINFP COX5A MPHOSPH8 ACLY UPRT DDX6 FEM1C SYT5 ARL6 FH PPP1R7 AK2 OLFML2A KIFC3 EMC9 COL1A1 UFC1 GSTO1 MORC2 TGS1 ARRDC1 ADAMTS10 ADCK5 STK32C STOML2 CDC50A MNAT1 MSH2 MTAP OXSM TRMT5 TUBG1 PPP2R1A ZNF337 FAHD2A PHYHD1 URI1 SLC6A15 FERRY3 ZBTB11 PSMB10 GLOD4 MRPS14 PAK1 ARVCF NPDC1 EPHA5 IMMT TRPV3 ZNF254 SLC35B1 UNC5B UCHL3 SMYD3 NETO1 NOP10 CREB3L1 TRPM7 TBPL1 WDR74 OTUD7B ARHGDIA MCAT DOLK MRPL37 YARS1 CISD2 ZNF304 CNIH4 ITGA5 DIMT1 LMF2 HDAC9 SNRPB PATL1 MED6 NEGR1 ATOH7 FEZ1 CCNL2 MSRB3 ANAPC10 PPFIA2 ATP5MC1 AMPH POLR2K PPP4R2 SCCPDH COPG1 VARS2 FNTA LIN7A PDGFA AGFG2 KCNF1 COPA TOR1B LHX3 ZNRD2 PRC1 AP2S1 PDHB SDF4 PGM3 FABP3 NDRG3 RRP1B NUDCD1 GHITM ENDOU ACTN4 MCF2 ABCC12 STXBP1 CHIC1 ZNF41 SNRPD2 MRPL13 PTK2B SERPINA3 NEFH ZSCAN26 NUDT2 SLC25A26 TSC22D4 CSTF2T RAPGEF3 MDH1 ZNF615 SLC4A1AP SPTBN2 MRPL42 XRCC6
